Paper: PMC10199267
Gene lists read by software from the paper's tables and supplementary files (Rummagene). Names were converted to human gene symbols, whatever the organism studied; row order is not kept.

Column: main.nxml--Human_gene
Caption: and discuss the critical biological functions they perform in discrete subcellular domains (summarized in **Table 2**)  Summary of the microproteins discussed in this review with UniProt identifiers (IDs) and amino acid (AA) lengthsC4orf3ASH1L-AS1LINC00467UQCC6SMIM22LINC00665CYRENSTRIT1/DWORFSMIM6MT-RNR2RP11-469H8.6/AQP5-AS1MIR34AMRLNMT-RNR1ENSG000002890515′ UTR of PTEN (uORF)STMP1/C7orf73MTLNMYMXSMIM43NBDYPIGBOS1FXYD1PLNTINCRTUNARUQCC5SPAARSNNUQCC3UQCC4
Genes (20): TINCR, SPAAR, UQCC3, ARLN, FXYD1, PIGBOS1, UQCC6, PLN, MYMX, ERLN, UQCC4, SNN, MTLN, UQCC5, NBDY, TUNAR, SMIM22, CYREN, SMIM43, MRLN
